Source: Rummagene, which extracts columns of genes from supplementary tables. Genes are given as human symbols even where the study used another organism, and not in the table's order.

Genes (2209): ABCA1, ABCB4, ABCB7, ABCF1, ABCG1, ABHD13, ABHD5, ABI1, ABLIM1, ABRACL, ACAP2, ACBD5, ACBD6, ACIN1, ACOT9, ACP5, ACSL1, ACSM3, ACTB, ACTG1, ACTR2, ACTR3, ADAM10, ADAM17, ADAM19, ADAM28, ADAP2, ADAR, ADARB1, ADD1, ADD3, ADGRE5, ADK, ADORA2A, ADPGK, ADRM1, ADSS2, AFF1, AFF3, AFF4, AFTPH, AGO2, AGO3, AGPAT5, AHCTF1, AHNAK, AHSA1, AIM2, AKAP13, AKAP17A, AKAP9, AKIRIN1, AKNA, AKT2, ALDOA, ALG13, ALG2, ALOX5, ALOX5AP, AMD1, ANGEL2, ANKAR, ANKHD1, ANKLE2, ANKRD10, ANKRD11, ANKRD12, ANKRD13A, ANKRD13C, ANKRD17, ANKRD33B, ANKRD36, ANKRD36C, ANKRD37, ANKRD44, ANKZF1, ANXA2, ANXA5, AP1B1, AP1G1, AP2S1, AP3B1, AP3S1, AP4B1, APC, APH1B, API5, APLP2, APP, APPBP2, APPL1, ARAP2, ARB2A, ARCN1, AREG, ARF4, ARF6, ARFGAP2, ARFGEF1, ARGLU1, ARHGAP12, ARHGAP15, ARHGAP24, ARHGAP25, ARHGAP4, ARHGAP45, ARHGAP5, ARHGDIA, ARHGEF1, ARHGEF6, ARHGEF7, ARID1B, ARID2, ARID4A, ARID4B, ARID5A, ARID5B, ARK2N, ARL15, ARL4A, ARL4C, ARL4D, ARL6IP1, ARL6IP5, ARL8B, ARMC8, ARMCX3, ARNT, ARPC1B, ARPC2, ARPP19, ARRDC2, ARRDC3, ASAH1, ASB3, ASCC3, ASH1L, ASXL2, ATAD1, ATAD2B, ATF4, ATF7IP, ATF7IP2, ATG14, ATG16L2, ATG5, ATM, ATOSA, ATP10D, ATP11B, ATP1A1, ATP1B3, ATP2A3, ATP2B1, ATP2C1, ATP5F1B, ATP6V0A1, ATP6V0B, ATP6V0C, ATP6V0D1, ATP6V0E1, ATP6V1B2, ATP6V1F, ATP6V1H, ATP8A1, ATP9B, ATR, ATRX, ATXN1, ATXN2L, ATXN7L3B, AUTS2, AVL9, B2M, B4GALT1, BABAM2, BACE2, BACH1, BACH2, BAG1, BAK1, BANK1, BANP, BASP1, BAZ2A, BAZ2B, BBX, BCAR3, BCAS2, BCL10, BCL11A, BCL2, BCL2A1, BCL2L11, BCL3, BCL6, BCL7A, BCLAF1, BDP1, BHLHE40, BICD1, BIRC2, BIRC3, BIRC6, BLK, BLOC1S2, BLOC1S6, BLTP1, BLTP2, BLTP3B, BLVRB, BNIP2, BOD1L1, BOLA2-SMG1P6, BORCS5, BRAF, BRD2, BROX, BRWD1, BSDC1, BSG, BTAF1, BTBD1, BTBD9, BTG1, BTG2, BTG3, BTLA, BZW1, C12orf42, C12orf57, C17orf107, C1GALT1, C1orf162, C1orf52, C2CD5, C3orf38, C5orf24, C9orf72, CAB39, CAB39L, CACUL1, CALCOCO1, CALHM6, CALM1, CALM2, CALR, CAMK1D, CAMK2D, CAND1, CANX, CAPG, CAPN2, CAPN7, CAPRIN1, CAPZA1, CARD11, CASP8, CASP9, CAST, CBL, CBLB, CBX5, CCAR1, CCDC107, CCDC141, CCDC186, CCDC47, CCDC50, CCDC6, CCDC88C, CCDC91, CCDC93, CCL4, CCNC, CCND3, CCNH, CCNL1, CCNL2, CCNT1, CCNT2, CCPG1, CCR6, CCR7, CCSER1, CCT5, CD164, CD19, CD1C, CD200, CD22, CD24, CD27, CD2AP, CD2BP2, CD37, CD38, CD44, CD46, CD47, CD48, CD52, CD53, CD55, CD63, CD69, CD70, CD72, CD79A, CD79B, CD82, CD83, CD84, CD86, CD99, CDC37, CDC40, CDC42, CDC42EP3, CDC42SE1, CDC42SE2, CDC50A, CDCA7L, CDK12, CDK13, CDK14, CDK17, CDK19, CDK2AP2, CDK5R1, CDK5RAP3, CDKN1A, CDKN1B, CDS2, CEBPZ, CELF2, CEMIP2, CENATAC, CENPC, CEP120, CEP135, CEP170, CEP350, CEP68, CEP95, CERT1, CFLAR, CGGBP1, CHAMP1, CHCHD10, CHD1, CHD2, CHD4, CHD6, CHD7, CHD8, CHD9, CHI3L2, CHIC2, CHLSN, CHMP1B, CHMP7, CHORDC1, CHPT1, CHRNE, CHST11, CHST2, CIAO1, CIAO2B, CIB1, CIITA, CIMAP1B, CIRBP, CISD2, CITED2, CKAP2, CKS2, CLASP2, CLCN3, CLDND1, CLEC17A, CLEC2B, CLEC2D, CLIC1, CLIC4, CLINT1, CLK1, CLK4, CLMB, CLTC, CMC2, CMSS1, CMTM6, CMTR1, CNIH1, CNOT1, CNOT2, CNOT4, CNOT6L, CNOT8, CNOT9, CNST, CNTRL, COBLL1, COCH, COG5, COL19A1, COL9A3, COMMD10, COMMD5, COP1, COPA, COPB1, COTL1, COX17, COX20, CPNE5, CPSF6, CPSF7, CR1, CREB1, CREBBP, CREBRF, CREBZF, CREM, CRIP1, CRIP2, CRLF3, CRTC3, CRY2, CRYBG1, CSDE1, CSGALNACT1, CSNK1A1, CSNK1D, CSNK1G3, CSNK2A1, CSRNP1, CST7, CTBS, CTC1, CTDSPL2, CTNNB1, CTR9, CTSC, CTSZ, CUL1, CUL2, CUL3, CUL4A, CUL5, CUTA, CUX1, CWC25, CXCL16, CXCR4, CXCR5, CXorf38, CYB5R4, CYBA, CYBB, CYCS, CYFIP2, CYLD, CYP2R1, CYP51A1, CYRIA, CYSTM1, CYTH1, CYTIP, DAAM1, DAPP1, DBI, DBNDD1, DBNL, DCAF16, DCAF5, DCAF6, DCAF8, DCK, DCLRE1C, DCP1A, DCP2, DCTN4, DCXR, DDAH2, DDHD1, DDHD2, DDI2, DDIT3, DDIT4, DDX17, DDX21, DDX24, DDX27, DDX39A, DDX39B, DDX3X, DDX3Y, DDX47, DDX5, DDX6, DDX60L, DENND3, DENND4A, DENND5B, DENND6A, DESI1, DGKA, DGKD, DHX15, DHX36, DHX40, DHX9, DIAPH1, DICER1, DIDO1, DIP2B, DIPK2A, DIS3, DLD, DMTF1, DMXL1, DNAJA1, DNAJB1, DNAJB14, DNAJB6, DNAJC10, DNAJC3, DNM1L, DNM2, DNTTIP2, DOCK10, DOCK11, DOCK2, DOCK8, DOP1B, DPEP2, DPH6, DPP8, DPYD, DRAM1, DUSP1, DUSP10, DUSP2, DUSP4, DUSP5, DYM, DYNC1H1, DYNC1LI2, DYNLL1, DYNLT1, DYRK1A, EBF1, EDEM1, EEA1, EFCAB14, EFHD2, EFR3A, EGR1, EGR3, EHMT1, EIF1, EIF1AX, EIF1AY, EIF1B, EIF2AK2, EIF2AK3, EIF3A, EIF3J, EIF4A1, EIF4A3, EIF4B, EIF4E, EIF4G2, EIF4H, EIF5, EIF5B, ELF1, ELF2, ELK4, ELL2, ELMO1, ELOVL5, ELP2, EMB, EMD, EML4, EMP3, ENC1, ENTPD4, EOLA1, EP300, EPB41, EPC1, EPM2AIP1, EPOR, EPS15, ERBIN, ERC1, ERCC5, ERGIC1, ERGIC2, ERICH1, ERO1B, ESYT2, ETF1, ETNK1, ETS1, EVI2B, EXOC4, EXOC5, EXOC8, EXOSC10, EZH1, EZR, FABP5, FAF1, FAM111A, FAM111B, FAM120B, FAM135A, FAM13B, FAM168B, FAM177A1, FAM53B, FAM53C, FAM91A1, FAR1, FARP2, FASTKD2, FBXL20, FBXL3, FBXL4, FBXL5, FBXO21, FBXO22, FBXO3, FBXO34, FBXO42, FBXO7, FBXW11, FBXW2, FCER2, FCGR2B, FCHSD2, FCRL1, FCRL2, FCRL3, FCRL5, FCRLA, FEM1B, FGR, FIG4, FIP1L1, FLI1, FLNA, FMNL1, FNBP1, FNBP4, FNDC3A, FNTA, FOS, FOSB, FOSL2, FOXJ3, FOXN3, FOXP1, FRS2, FRYL, FTH1, FTO, FUBP1, FUS, FUT8, FYTTD1, G2E3, G3BP1, G3BP2, GABARAPL1, GABARAPL2, GABPA, GABPB1, GADD45B, GAK, GANC, GAPDH, GAPVD1, GATAD2B, GBP4, GCC2, GCH1, GDI1, GFOD1, GGA2, GGNBP2, GHITM, GIT2, GLA, GLG1, GLIPR1, GLS, GLUL, GMFB, GNA13, GNB4, GNB5, GNG2, GNG7, GNL3, GNPAT, GOLGA4, GOLGB1, GOLM2, GOT1, GPATCH8, GPBP1, GPBP1L1, GPCPD1, GPR132, GPR137B, GPR146, GPR174, GPR18, GPR183, GPR65, GRAMD1C, GRB2, GRK3, GRK5, GRN, GSAP, GSE1, GSK3B, GSPT1, GSTK1, GSTP1, GTF2B, GTF2I, GTF2IRD2B, GUCD1, GUK1, GZF1, H1-10, H1-2, H1-3, H1-4, H2AX, H2AZ1, H2AZ2, H3-3A, H3-3B, H4C3, HAPSTR1, HBP1, HBS1L, HCK, HCST, HDAC9, HEATR1, HEATR5B, HECTD1, HECTD4, HELQ, HELZ, HERC1, HERC2, HERC3, HERC4, HERPUD1, HES1, HES4, HEXA, HGSNAT, HIF1A, HIGD2A, HIP1R, HIVEP1, HLA-A, HLA-C, HLA-DMA, HLA-DMB, HLA-DOA, HLA-DPA1, HLA-DPB1, HLA-DQA1, HLA-DQA2, HLA-DQB1, HLA-DRA, HLA-DRB1, HLA-DRB5, HLA-F, HMBOX1, HMGB1, HMGCS1, HMOX1, HNRNPA2B1, HNRNPA3, HNRNPAB, HNRNPC, HNRNPF, HNRNPH1, HNRNPH3, HNRNPK, HNRNPR, HNRNPU, HNRNPUL1, HOOK2, HOOK3, HOPX, HP1BP3, HPS3, HPS4, HS2ST1, HSH2D, HSP90AA1, HSP90AB1, HSP90B1, HSPA1A, HSPA1B, HSPA4, HSPA5, HSPA8, HSPA9, HSPB1, HSPD1, HSPE1, HSPH1, HTT, HUWE1, HVCN1, HYCC1, HYCC2, ICAM1, ICE1, ID3, IDI1, IDS, IER2, IER5, IFI30, IFI44L, IFIT5, IFNAR1, IFNGR1, IFNGR2, IFRD1, IGFBP4, IGFLR1, IGLL5, IKBKB, IKZF1, IKZF3, IL10RA, IL21R, IL4R, IL6ST, ILF2, ILF3, ILRUN, IMMP2L, INO80, INO80D, INPP5D, INSIG1, INSIG2, INTS10, INTS6, IPMK, IPO7, IPO9, IQGAP1, IQGAP2, IQSEC1, IRAG2, IRAK4, IREB2, IRF1, IRF2BP2, IRF2BPL, IRF4, IRF8, ISCA1, ISG15, ISG20, ISG20L2, IST1, ITCH, ITFG1, ITGA4, ITGAX, ITGB1, ITGB2, ITGB7, ITM2B, ITM2C, ITPR1, ITPR2, ITSN2, IVNS1ABP, JADE2, JAK1, JAK2, JAK3, JAZF1, JCHAIN, JMJD1C, JMY, JOSD1, JPT1, JUN, JUNB, JUND, KANSL1, KAT6A, KAT6B, KAT7, KBTBD2, KCNA3, KCNH8, KDM2A, KDM2B, KDM3B, KDM4B, KDM4C, KDM5A, KDM5D, KDM6A, KDM6B, KDM7A, KHDRBS2, KIAA0040, KIAA0319L, KIF2A, KIF5B, KLC1, KLF10, KLF3, KLF6, KLF7, KLF9, KLHDC2, KLHL14, KLHL2, KLHL24, KLHL5, KLK1, KMT2A, KMT2C, KMT2E, KPNA1, KPNA2, KPNA5, KPNB1, KRAS, KRIT1, L3MBTL3, LAIR1, LAMTOR3, LAMTOR5, LANCL1, LAPTM4A, LAPTM5, LATS1, LBR, LCOR, LCP1, LDAF1, LDHA, LDHB, LDLRAD4, LEMD2, LEMD3, LENG8, LEPROTL1, LGALS1, LGMN, LILRA4, LILRB2, LIMD2, LIMS1, LITAF, LMBR1, LMBR1L, LMBRD1, LMNA, LNPEP, LONP2, LPCAT1, LPGAT1, LPP, LPXN, LRBA, LRCH3, LRPPRC, LRRC25, LRRC41, LRRFIP1, LRRK2, LSM14A, LSP1, LSR, LTA4H, LTB, LUC7L, LUC7L2, LUC7L3, LY6E, LY9, LYN, LYPLAL1, LYST, MACF1, MALT1, MAML2, MAN2A1, MANBA, MAP1LC3B, MAP2K4, MAP3K1, MAP3K2, MAP3K4, MAP3K8, MAP4, MAP4K5, MAPK1, MAPK14, MAPK1IP1L, MAPK8, MAPK8IP3, MAPKAP1, MAPRE1, MAPRE2, MARCKS, MARCKSL1, MARF1, MARK3, MAT2A, MAU2, MAX, MBD5, MBNL1, MBNL2, MBP, MBTD1, MBTPS1, MCCC2, MCL1, MCM5, MCPH1, MCTP2, MDM2, MDM4, ME2, MECP2, MED13L, MED14, MED17, MED21, MED23, MED29, MED30, MEF2A, MEF2C, METRNL, METTL21A, METTL4, MFAP1, MFN1, MFSD8, MGAT5, MIA2, MIA3, MICAL3, MICU3, MIDEAS, MIDN, MIER1, MIGA1, MIMS1, MIOS, MIS18BP1, MKLN1, MKNK2, MLH1, MMD, MNDA, MOB1A, MOB3A, MOB4, MON2, MORC3, MORF4L1, MPEG1, MRE11, MRPL18, MRPL40, MS4A1, MS4A7, MSI2, MSL2, MSN, MT-ND5, MT2A, MTCH1, MTHFD2, MTM1, MTMR10, MTMR3, MTMR4, MTMR6, MTMR9, MTPN, MTR, MTSS1, MX2, MYADM, MYC, MYCBP2, MYH9, MYL6, MYO9A, MYO9B, MYSM1, MZB1, N4BP2L2, NAA15, NAA25, NAA50, NAB2, NAGK, NAMPT, NANS, NAPA, NASP, NBN, NBPF11, NCBP1, NCBP3, NCF1, NCKAP1L, NCOA2, NCOA3, NCOR1, NDE1, NDEL1, NDUFA13, NDUFB2, NDUFB6, NDUFS5, NDUFV2, NEDD9, NEIL1, NEK1, NEK6, NEK7, NEK9, NEMF, NEU1, NFAT5, NFATC1, NFATC2, NFATC3, NFE2L2, NFKB1, NFKB2, NFKBIA, NFKBID, NFKBIZ, NGLY1, NIBAN3, NIN, NIPA2, NIPAL2, NIPBL, NKTR, NLRP1, NME2, NOLC1, NOP10, NOP58, NOTCH2, NPAT, NPEPPS, NPIPB5, NR1D2, NR1H2, NR3C1, NR4A1, NR4A2, NR4A3, NRAS, NRDC, NRIP1, NRROS, NSD1, NSD3, NSF, NSMCE3, NSRP1, NUAK2, NUCLEOLIN, NUDCD3, NUDT3, NUFIP2, NUMA1, NUMB, NUP133, NUP153, NUP155, NUP160, NUP205, NUP214, NUP50, NUP58, NUP88, NUP98, NXT1, OAS1, OAT, ODC1, OGA, OGT, OPA1, OSBPL10, OSBPL8, OSBPL9, OSER1, OTUD1, OXR1, OXSR1, P2RX1, P2RX5, P2RY10, P2RY8, PABPC4, PACS1, PAF1, PAFAH1B1, PAFAH1B2, PAG1, PAK1, PAK2, PALM2AKAP2, PAPOLA, PARP12, PARP14, PARP15, PARP4, PARP8, PATL2, PAX5, PCDH9, PCF11, PCGF5, PCM1, PCMTD1, PCMTD2, PCSK7, PDCD1, PDCD4, PDCD6IP, PDCL3, PDE3B, PDE4B, PDE4D, PDE7A, PDIA3, PDIA6, PDK1, PDPK1, PDS5A, PDS5B, PDXDC1, PEA15, PECAM1, PELI1, PER1, PFKFB3, PGAP1, PGGT1B, PHACTR1, PHACTR4, PHC3, PHF20, PHF20L1, PHF21A, PHF3, PHIP, PHKB, PHTF2, PI4K2B, PIAS1, PIAS2, PICALM, PIGB, PIK3AP1, PIK3C2A, PIK3C3, PIK3CD, PIK3CG, PIK3IP1, PIK3R1, PIKFYVE, PIM2, PIM3, PIP4P1, PIP5K1A, PJA2, PKM, PKN2, PLAC8, PLCG2, PLCL2, PLD4, PLEK, PLEKHA1, PLEKHA2, PLEKHF2, PLEKHG1, PLEKHM1, PLEKHO1, PLIN2, PLP2, PLPP5, PLXNC1, PMAIP1, PMEPA1, PNISR, PNN, PNP, PNPLA8, PNRC1, POLB, POLD4, POLM, POLR1C, POLR1F, POLR1H, POLR2A, POLR2B, POLR2L, POM121, POM121C, POMP, POU2AF1, POU2F1, POU2F2, PPARD, PPIL4, PPIP5K2, PPM1B, PPM1D, PPM1K, PPP1CB, PPP1R10, PPP1R12A, PPP1R14A, PPP1R15A, PPP1R16B, PPP1R2, PPP2CA, PPP2R2A, PPP2R5C, PPP2R5E, PPP3CA, PPP3R1, PPP4R3A, PPP4R3B, PPP6R3, PPTC7, PPWD1, PRDM2, PRDM4, PRDX1, PRKAA1, PRKACB, PRKAR1A, PRKCB, PRKCE, PRKD3, PRKDC, PRMT2, PRMT9, PRNP, PRP4K, PRPF3, PRPF38B, PRPF39, PRPF4, PRPF8, PRR14L, PRRC2B, PRRC2C, PRXL2C, PSAP, PSMB9, PSME3IP1, PSPC1, PTAR1, PTBP2, PTBP3, PTCD3, PTEN, PTGER4, PTGES3, PTK2, PTK2B, PTMA, PTP4A1, PTPN1, PTPN11, PTPN18, PTPN22, PTPN6, PTPRA, PTPRC, PTPRK, PUM1, PUM2, PWWP2B, PXK, PYROXD1, QSOX2, R3HDM2, RAB11FIP1, RAB14, RAB20, RAB22A, RAB2A, RAB30, RAB3GAP1, RAB3GAP2, RAB8B, RABEP2, RABGAP1, RABGAP1L, RABGGTB, RAC2, RAD21, RAD23B, RAF1, RALGAPA1, RALGAPB, RALGPS2, RAN, RANBP2, RAP1GDS1, RAPGEF6, RARA, RASA2, RASA3, RASGEF1B, RASGRP1, RASSF2, RASSF5, RB1, RB1CC1, RBBP8, RBKS, RBL2, RBM17, RBM25, RBM26, RBM33, RBM38, RBM39, RBM4, RBM5, RBM6, RBM8A, RC3H1, RC3H2, RCE1, RCN2, RCOR3, RCSD1, REL, RELB, RELCH, RERE, RESF1, RETREG3, RFC1, RFTN1, RFX3, RGCC, RGS1, RGS16, RGS2, RHBDD1, RHBDF2, RHEB, RHOA, RHOB, RHOG, RHOH, RIC1, RICTOR, RIF1, RILPL2, RIN3, RIOK1, RIOK3, RIPK1, RIPOR2, RLF, RLIM, RMDN1, RMND5A, RNASE6, RNASEH1, RNASEH2B, RNASET2, RNF10, RNF11, RNF111, RNF125, RNF13, RNF138, RNF139, RNF145, RNF146, RNF149, RNF19A, RNF213, RNF216, RNF38, RNF4, RNF41, RNF6, RNMT, RNPC3, ROCK1, RP2, RPAP2, RPE, RPL18A, RPL27A, RPL36A, RPL36AL, RPL41, RPLP1, RPRD1A, RPRD1B, RPRD2, RPS10, RPS14, RPS26, RPS29, RPS6KA3, RPS6KA5, RPS6KB1, RPTOR, RREB1, RRM2B, RRP12, RSF1, RSL24D1, RSRC2, RSRP1, RUBCN, RUBCNL, RUNX1, S100A10, S100A11, S100A4, S100A6, S100A9, S1PR1, SACM1L, SAFB, SAFB2, SAMD8, SAMD9, SAMSN1, SAP18, SAR1A, SARAF, SAT1, SATB1, SBDS, SBNO1, SC5D, SCAF11, SCAF4, SCAF8, SCARB2, SCFD2, SCIMP, SCO1, SCO2, SDCBP, SDE2, SEC14L1, SEC22A, SEC22B, SEC23A, SEC23B, SEC24B, SEC31A, SEC61B, SECISBP2, SECISBP2L, SEL1L, SEL1L3, SELENOK, SELENOS, SELENOT, SELL, SEM1, SEMA4B, SEMA7A, SENP5, SENP6, SENP7, SERINC1, SERINC3, SERP1, SERPINB1, SERPINB8, SERPINB9, SERTAD1, SERTAD2, SERTAD3, SESN1, SESN3, SESTD1, SETD2, SETD5, SETDB1, SETDB2, SETX, SF1, SF3A1, SF3B1, SF3B4, SFMBT1, SFPQ, SFSWAP, SFT2D1, SFT2D2, SGK1, SGMS1, SH2B3, SH2D2A, SH3BP5, SH3GL1, SH3GLB1, SH3KBP1, SH3TC1, SHPRH, SIAH2, SIDT1, SIK1, SIK3, SIMC1, SIN3A, SIN3B, SIPA1L1, SIPA1L3, SIT1, SKAP1, SKIL, SLAIN2, SLAMF1, SLAMF7, SLBP, SLC11A1, SLC12A6, SLC16A3, SLC16A7, SLC1A5, SLC23A2, SLC25A19, SLC25A29, SLC25A3, SLC25A33, SLC25A36, SLC2A3, SLC30A7, SLC35E2B, SLC35F5, SLC36A4, SLC38A1, SLC38A2, SLC39A10, SLC3A2, SLC43A2, SLC49A4, SLC4A7, SLC71A1, SLC7A5, SLC9A7, SLC9A8, SLCO4A1, SMAD3, SMAGP, SMAP2, SMARCA2, SMARCA5, SMARCB1, SMARCC1, SMARCC2, SMC3, SMC5, SMC6, SMCHD1, SMG1, SMG7, SMNDC1, SMU1, SNAP23, SNAPC3, SND1, SNIP1, SNN, SNRK, SNRNP200, SNRNP70, SNRPA1, SNRPG, SNU13, SNX1, SNX13, SNX14, SNX19, SNX2, SNX29, SNX8, SNX9, SOCS1, SOCS3, SOCS4, SOCS5, SOD2, SON, SORL1, SOX5, SP1, SP100, SP140, SP140L, SP3, SPAG9, SPATA13, SPCS3, SPEN, SPG11, SPG7, SPIB, SPIDR, SPOCK2, SPOPL, SPPL2A, SPTAN1, SPTBN1, SPTLC2, SQSTM1, SREBF2, SREK1, SRGN, SRPRA, SRRM2, SRSF1, SRSF10, SRSF11, SRSF2, SRSF3, SRSF4, SRSF7, SS18, SS18L2, SSBP2, SSH2, SSPN, ST3GAL1, ST6GAL1, ST6GALNAC3, ST8SIA4, STAG1, STAG2, STAM, STAM2, STAT1, STAT2, STAT3, STAT4, STAT6, STIM1, STIM2, STIP1, STK10, STK17A, STK17B, STK26, STK38, STK38L, STK4, STMN1, STRAP, STRBP, STT3B, STX12, STX16, STX5, STX7, SUCO, SUGP2, SUN1, SUN2, SUPT16H, SUPT4H1, SUPT6H, SUSD6, SWAP70, SYAP1, SYK, SYNCRIP, SYNE1, SYNE2, SYNGR2, SYNRG, SYT1, SYTL3, TACC1, TAF15, TAF1D, TAF2, TAF7, TAGAP, TAGLN2, TAMALIN, TANK, TAOK3, TAPBP, TAPT1, TARDBP, TASOR, TASOR2, TAX1BP1, TBC1D1, TBC1D22A, TBC1D5, TBK1, TCF12, TCF25, TCF4, TCL1A, TCP1, TCP11L2, TCTN3, TDG, TENT2, TENT5C, TEP1, TERF1, TERF2IP, TET2, TEX9, TFEB, TFEC, TGFB1, TGFBR2, TGIF1, TGOLN2, THADA, THEMIS2, THOC2, THRAP3, TIA1, TIAL1, TIGAR, TIMM10B, TIMP1, TIPARP, TKT, TLE3, TLE5, TLK1, TLN1, TLR10, TM2D1, TM2D3, TM9SF2, TMBIM6, TMC8, TMED10, TMED4, TMED8, TMEM106B, TMEM123, TMEM131, TMEM131L, TMEM156, TMEM165, TMEM168, TMEM243, TMEM248, TMEM263, TMEM38B, TMEM41B, TMEM62, TMEM63A, TMEM70, TMEM87A, TMF1, TMLHE, TMOD3, TMPO, TMSB10, TMX3, TMX4, TNF, TNFAIP3, TNFAIP8, TNFRSF13B, TNFRSF13C, TNFRSF1B, TNFSF9, TNIP2, TNKS, TNKS2, TNPO1, TNRC6A, TNRC6B, TOB1, TOB2, TOMM5, TOP1, TOP6BL, TOX2, TP53BP2, TP53I11, TP53INP1, TP53INP2, TPD52, TPK1, TPM4, TPP1, TPP2, TPR, TRA2A, TRA2B, TRABD, TRAF4, TRAF5, TRAK2, TRAPPC10, TRAPPC11, TRAPPC4, TRAPPC6B, TRAPPC8, TRIM13, TRIM22, TRIM23, TRIM26, TRIM28, TRIM38, TRIM44, TRIM73, TRIO, TRIP12, TRPC4AP, TRPM7, TRRAP, TSC22D3, TSEN54, TSPAN13, TSPYL1, TSPYL2, TTC13, TTC14, TTC17, TTC21B, TTC3, TTC7A, TTN, TUBA1A, TUBA1B, TUBA1C, TUBA4A, TUBB, TUBB2A, TUBB4B, TUBB6, TUBGCP3, TULP4, TUT4, TUT7, TWF1, TXN, TXNIP, TXNL4A, TYMP, U2SURP, UBA6, UBAC2, UBALD2, UBAP2L, UBASH3B, UBB, UBC, UBE2A, UBE2B, UBE2D1, UBE2E2, UBE2G2, UBE2J1, UBE2N, UBE2S, UBE2W, UBE3A, UBQLN1, UBR1, UBR2, UBR4, UBR5, UBXN4, UBXN7, UFL1, UFM1, UHMK1, UHRF2, UPF2, USF3, USP10, USP11, USP12, USP15, USP16, USP22, USP24, USP28, USP3, USP33, USP34, USP36, USP38, USP45, USP47, USP48, USP6NL, USP8, USP9X, USPL1, UTRN, UTY, UVRAG, VASN, VAV3, VCPIP1, VCPKMT, VDAC1, VHL, VIM, VOPP1, VPREB3, VPS13A, VPS13B, VPS13C, VPS13D, VPS26A, VPS36, VPS37B, VPS39, VPS41, VPS4B, VRK2, VTI1A, WAC, WARS1, WASF2, WASHC2A, WASHC4, WDFY1, WDFY2, WDFY4, WDR11, WDR20, WDR27, WDR33, WDR36, WDR43, WDR45B, WDR74, WDR75, WDR82, WHAMM, WIPF1, WNK1, WNT10A, WSB1, WTAP, WWP2, XBP1, XIAP, XPC, XPO1, XPO4, XRCC6, XRN1, YBX3, YIPF4, YLPM1, YME1L1, YPEL5, YTHDC1, YTHDC2, YTHDF3, YWHAB, YWHAE, YWHAG, YWHAH, YWHAZ, ZBED5, ZBP1, ZBTB1, ZBTB10, ZBTB11, ZBTB16, ZBTB20, ZBTB24, ZBTB32, ZBTB38, ZBTB40, ZC3H11A, ZC3H12A, ZC3H12D, ZC3H15, ZC3H7A, ZC3HAV1, ZCCHC7, ZDBF2, ZDHHC17, ZDHHC20, ZDHHC21, ZDHHC5, ZDHHC6, ZEB1, ZEB2, ZER1, ZFAND3, ZFAND5, ZFAND6, ZFC3H1, ZFP36, ZFP36L1, ZFP36L2, ZFP91, ZFX, ZFYVE27, ZHX2, ZKSCAN1, ZMYM2, ZNF10, ZNF100, ZNF107, ZNF138, ZNF141, ZNF148, ZNF160, ZNF184, ZNF207, ZNF217, ZNF224, ZNF254, ZNF266, ZNF267, ZNF292, ZNF318, ZNF326, ZNF331, ZNF33A, ZNF37A, ZNF394, ZNF43, ZNF430, ZNF431, ZNF439, ZNF441, ZNF451, ZNF460, ZNF493, ZNF506, ZNF518B, ZNF593, ZNF638, ZNF644, ZNF655, ZNF675, ZNF680, ZNF703, ZNF708, ZNF718, ZNF721, ZNF736, ZNF737, ZNF740, ZNF770, ZNF791, ZNF800, ZNF841, ZNF91, ZNF92, ZPR1, ZRANB2, ZYX, ZZEF1
Column: gutjnl-2021-325915supp004.xlsx-B-gene

Genes (1715): ABHD14B, ABRACL, ABT1, ACAA2, ACAP2, ACAT2, ACO2, ACP1, ACP5, ACSS1, ACTB, ACTG1, ACTL6A, ACTN4, ACTR2, ACTR3, ADAR, ADD1, ADD3, ADH5, ADISSP, ADK, ADRM1, ADSL, AHCY, AHNAK, AK2, AKR1B1, ALDOA, ALYREF, ANAPC11, ANAPC15, ANAPC16, ANAPC5, ANKRD10, ANKRD12, ANKRD28, ANKRD37, ANKRD44, ANP32A, ANP32B, ANP32E, ANXA11, ANXA2, ANXA5, ANXA6, ANXA7, AP2M1, AP2S1, APEX1, APH1A, APIP, APOBEC3B, APOBEC3C, APOBEC3G, APRT, AQP3, ARF1, ARF5, ARGLU1, ARHGDIA, ARHGDIB, ARL4C, ARL5A, ARL6IP1, ARL6IP4, ARL6IP5, ARPC1B, ARPC2, ARPC3, ARPC5, ARPC5L, ARPP19, ARRB2, ASF1B, ASPM, ATAD2, ATAD5, ATF3, ATG3, ATIC, ATOX1, ATP1B3, ATP5F1A, ATP5F1B, ATP5F1C, ATP5F1D, ATP5F1E, ATP5IF1, ATP5MC1, ATP5MC2, ATP5MC3, ATP5ME, ATP5MF, ATP5MG, ATP5MJ, ATP5MK, ATP5PB, ATP5PD, ATP5PF, ATP5PO, ATP6V0B, ATP6V0E1, ATP6V1F, ATP6V1G1, ATRX, ATXN10, AUP1, AURKA, AURKAIP1, AURKB, B2M, B4GALT3, BAG1, BAK1, BANF1, BAX, BAZ1A, BAZ1B, BBLN, BCAP31, BCCIP, BCL2L11, BCL2L12, BCLAF1, BIN2, BIRC3, BIRC5, BLOC1S1, BMP8B, BOLA3, BRD7, BRI3BP, BRK1, BSG, BTF3, BTG1, BTG2, BUB1, BUB3, BUD23, BUD31, BZW1, BZW2, C11orf24, C11orf58, C11orf98, C12orf75, C19orf53, C1D, C1QBP, CACYBP, CALM1, CALM2, CALM3, CALR, CAMTA1, CANX, CAP1, CAPN2, CAPNS1, CAPZA1, CAPZB, CARD16, CARHSP1, CASP4, CBX3, CBX5, CCAR1, CCDC124, CCDC167, CCDC25, CCDC32, CCDC34, CCDC50, CCDC69, CCDC85B, CCL4, CCL5, CCNA2, CCNB1, CCNB2, CCND2, CCND3, CCNI, CCR10, CCT2, CCT3, CCT4, CCT5, CCT6A, CCT7, CCT8, CD27, CD320, CD37, CD3E, CD44, CD47, CD48, CD52, CD53, CD59, CD74, CD79A, CD99, CDC123, CDC20, CDC25B, CDC37, CDC42, CDC42SE1, CDC45, CDC6, CDCA2, CDCA3, CDCA4, CDCA5, CDCA8, CDK1, CDK2AP2, CDK4, CDKN1A, CDKN3, CDT1, CEBPD, CENPA, CENPE, CENPF, CENPH, CENPK, CENPM, CENPN, CENPU, CENPW, CENPX, CEP55, CEP57, CFL1, CFLAR, CHAC2, CHAF1A, CHCHD1, CHCHD10, CHCHD2, CHCHD3, CHCHD7, CHMP4B, CHST12, CHST2, CHURC1, CIAO2A, CIAO2B, CIB1, CIRBP, CISD1, CISD2, CKAP2, CKAP2L, CKAP5, CKLF, CKS1B, CKS2, CLDND1, CLIC1, CLINT1, CLMB, CLNS1A, CLPP, CLSPN, CLTA, CLTB, CMC2, CMTM7, CNBP, CNN2, CNPY3, COA4, COL18A1, COMMD1, COMMD6, COPE, COPS3, COPS6, COPS8, COPS9, COPZ1, CORO1A, COTL1, COX14, COX16, COX17, COX20, COX4I1, COX5A, COX5B, COX6A1, COX6B1, COX6C, COX7A2, COX7A2L, COX7B, COX7C, COX8A, COXFA4, CPNE1, CPNE5, CREM, CRIP1, CS, CSDE1, CSK, CSNK2B, CTCF, CTSA, CTSH, CUTA, CXCR4, CXXC5, CYB5B, CYC1, CYCS, CYRIB, CYTH1, DAD1, DAP3, DAXX, DAZAP1, DAZAP2, DBF4, DBI, DBNL, DCAF13, DCAF7, DCK, DCPS, DCTN2, DCTN3, DCTPP1, DCXR, DDOST, DDT, DDX17, DDX21, DDX39A, DDX46, DECR1, DEF6, DEK, DENR, DEPDC1B, DERL1, DGUOK, DHFR, DKC1, DLGAP5, DNAAF1, DNAJA2, DNAJB1, DNAJB11, DNAJB9, DNAJC15, DNAJC7, DNAJC8, DNAJC9, DNM2, DNMT1, DOCK8, DPEP1, DPP3, DRAP1, DTYMK, DUSP1, DUSP2, DUSP22, DUSP4, DUSP5, DUT, DYNC2I2, DYNLL1, DYNLRB1, EAF2, EBNA1BP2, EBP, EBPL, ECH1, ECHDC1, ECHS1, EDEM3, EDF1, EED, EEF1A1, EEF1B2, EEF1D, EEF1E1, EEF1G, EEF2, EGR1, EHMT1, EI24, EID1, EIF1AX, EIF1AY, EIF2A, EIF2B1, EIF2S1, EIF2S2, EIF2S3, EIF3A, EIF3D, EIF3E, EIF3F, EIF3G, EIF3H, EIF3I, EIF3K, EIF3L, EIF3M, EIF4A1, EIF4A2, EIF4A3, EIF4B, EIF4E, EIF4E2, EIF4G2, EIF4H, EIF5A, EIF5B, EIF6, ELAVL1, ELOB, ELOC, EMC4, EMC6, EMC7, EMD, EMP3, ENO1, ENSA, ENY2, EPC1, EPRS1, ERH, ERP29, ETFA, ETFB, EVI2B, EWSR1, EXOSC8, EZH2, EZR, FABP5, FAM111A, FAM162A, FAM174C, FANCI, FARSB, FAU, FBL, FBXO5, FCMR, FCRL5, FCRLA, FDFT1, FDPS, FDX1, FEN1, FGD2, FH, FIBP, FIS1, FKBP1A, FKBP3, FKBP8, FLI1, FLNA, FLOT1, FLOT2, FNDC3B, FOS, FOSB, FOXM1, FRG1, FTH1, FTL, FUNDC2, FUS, FXYD5, G3BP1, GABARAP, GABARAPL2, GADD45A, GADD45B, GADD45GIP1, GAPDH, GAR1, GAS6, GCSH, GDI2, GET3, GGCT, GGH, GHITM, GINM1, GINS2, GLA, GLCCI1, GLO1, GLRX3, GLRX5, GMFG, GMNN, GMPPB, GNAI2, GNAS, GNB1, GNB2, GNG5, GNG7, GORASP2, GOT2, GPAA1, GPI, GPR15, GPR183, GPRC5D, GPSM3, GPX4, GRK6, GSPT1, GSTK1, GSTO1, GSTP1, GTF2A2, GTF3A, GTF3C6, GTSE1, GUK1, GYG1, H1-10, H1-2, H1-3, H1-4, H1-5, H2AC11, H2AC12, H2AC13, H2AC14, H2AC17, H2AC4, H2AJ, H2AX, H2AZ1, H2AZ2, H2BC9, H3-3A, H3C2, H3C3, H4C3, HADH, HADHA, HAT1, HAUS1, HAUS4, HAX1, HCFC1R1, HCLS1, HCST, HDAC1, HDAC2, HDGF, HEBP2, HELLS, HERC2, HERPUD1, HIBCH, HIGD1A, HIGD2A, HINT1, HINT2, HJURP, HLA-A, HLA-B, HLA-C, HLA-DPA1, HLA-DPB1, HLA-DQA1, HLA-DQB1, HLA-DRA, HLA-DRB1, HLA-DRB5, HLA-E, HLA-F, HMGA1, HMGB1, HMGB2, HMGB3, HMGN1, HMGN2, HMGN3, HMMR, HNRNPA0, HNRNPA1, HNRNPA2B1, HNRNPA3, HNRNPAB, HNRNPC, HNRNPD, HNRNPDL, HNRNPF, HNRNPH3, HNRNPK, HNRNPL, HNRNPM, HNRNPR, HNRNPU, HNRNPUL1, HP1BP3, HPGD, HPRT1, HRAS, HSBP1, HSD17B10, HSH2D, HSP90AA1, HSP90AB1, HSP90B1, HSPA1A, HSPA1B, HSPA5, HSPA8, HSPA9, HSPB1, HSPD1, HSPE1, HTATSF1, IDH2, IER3IP1, IFI16, IFI27L1, IFI27L2, IFI35, IFITM1, IFITM2, IFT25, IGBP1, IK, IKZF1, IL10RA, IL16, IL2RG, IL32, ILF2, ILF3, IMMT, IMP3, IMP4, IMPDH2, INO80C, INO80E, IQGAP1, IQGAP2, IRAG2, IRF4, IRF7, ISCU, ISG15, ISG20, ISOC2, ITGA4, ITGA6, ITGAE, ITGB1, ITGB1BP1, ITGB2, ITGB3BP, ITGB7, ITM2C, ITPA, JAK1, JPT1, JTB, JUN, JUNB, KCNA3, KCNMA1, KDELR2, KGD4, KHDRBS1, KIF11, KIF14, KIF20B, KIF22, KIF2A, KIF2C, KIFC1, KLF2, KLF6, KMT2E, KNL1, KPNA2, KTN1, LAGE3, LAMTOR1, LAMTOR2, LAMTOR4, LAMTOR5, LAPTM5, LBR, LCP1, LDHA, LDHB, LEPROTL1, LGALS1, LGALS3, LIG1, LIMD2, LIME1, LIMS1, LITAF, LMAN2, LMNA, LMNB1, LMNB2, LMO4, LRP10, LRR1, LRRC59, LRRFIP1, LSM2, LSM3, LSM4, LSM5, LSM6, LSM7, LSM8, LSP1, LTA4H, LTAP1, LTB, LUC7L2, LY6E, LYAR, LYN, LYPLA1, M6PR, MACROH2A1, MAD2L1, MAD2L2, MAF1, MAGOH, MAGOHB, MAN1A1, MANF, MAPRE1, MBD4, MBNL1, MCL1, MCM3, MCM4, MCM5, MCM6, MCM7, MCTS1, MCUB, MCUR1, MDH1, MDH2, MDM2, MDM4, MEA1, MEF2C, MESD, METAP2, METTL17, METTL26, METTL5, MFF, MFNG, MGAT4A, MICOS10, MIF, MKI67, MLEC, MMADHC, MOB1A, MORF4L1, MPC1, MPC2, MPDU1, MPG, MRPL11, MRPL13, MRPL14, MRPL15, MRPL16, MRPL17, MRPL18, MRPL19, MRPL20, MRPL21, MRPL22, MRPL23, MRPL24, MRPL27, MRPL28, MRPL3, MRPL34, MRPL37, MRPL38, MRPL4, MRPL40, MRPL41, MRPL43, MRPL47, MRPL51, MRPL52, MRPL54, MRPL55, MRPL57, MRPL58, MRPS12, MRPS14, MRPS15, MRPS16, MRPS18B, MRPS18C, MRPS21, MRPS24, MRPS26, MRPS33, MRPS34, MRPS5, MRPS6, MRPS7, MRTO4, MSN, MT-ATP6, MT-ATP8, MT-CO1, MT-CO2, MT-CO3, MT-CYB, MT-ND1, MT-ND2, MT-ND3, MT-ND4, MT-ND4L, MT-ND5, MT-ND6, MT2A, MTCH2, MTDH, MTHFD2, MTPN, MX1, MXD3, MYBL2, MYCBP, MYDGF, MYH9, MYL12A, MYL12B, MYL6, MYO1G, MZT1, MZT2A, MZT2B, NAA10, NAA38, NABP2, NACA, NANS, NAP1L1, NAPA, NASP, NCAPD2, NCAPD3, NCAPG, NCAPG2, NCAPH, NCF1, NCOA3, NCOR1, NDC80, NDUFA1, NDUFA11, NDUFA12, NDUFA13, NDUFA2, NDUFA3, NDUFA6, NDUFA7, NDUFA9, NDUFAB1, NDUFAF3, NDUFAF4, NDUFAF8, NDUFB1, NDUFB10, NDUFB11, NDUFB2, NDUFB3, NDUFB4, NDUFB6, NDUFB7, NDUFB8, NDUFB9, NDUFC1, NDUFC2, NDUFS2, NDUFS3, NDUFS5, NDUFS6, NDUFS7, NDUFS8, NDUFV1, NDUFV2, NEDD8, NELFE, NFKBIA, NHERF1, NHP2, NICOL1, NIN, NKG7, NME1, NME2, NOL7, NOLC1, NONO, NOP10, NOP53, NOP56, NOP58, NOSIP, NPIPA1, NPM1, NR4A1, NR4A2, NSA2, NT5C, NTAN1, NUCB1, NUCKS1, NUCLEOLIN, NUDC, NUDCD2, NUDT1, NUDT21, NUDT5, NUF2, NUP50, NUSAP1, NUTF2, OAS1, OAZ1, ODC1, OGT, OIP5, OLA1, ORC6, ORMDL2, OST4, OSTC, OSTF1, OTUB1, OTUD1, OVCA2, OXA1L, OXCT1, P2RY6, P4HB, PA2G4, PABPC1, PABPC4, PABPN1, PAFAH1B3, PAGR1, PAICS, PAK2, PALM2AKAP2, PAPOLA, PARK7, PARP1, PCBP1, PCBP2, PCLAF, PCMT1, PCNA, PCNP, PDAP1, PDCD2, PDCD4, PDCD5, PDCD6, PDCL3, PDE4B, PDHA1, PDIA3, PDIA4, PDIA6, PDLIM1, PEBP1, PECAM1, PELI1, PERP, PET100, PFDN2, PFDN4, PFDN5, PFN1, PGAM1, PGD, PGK1, PGP, PHB1, PHB2, PHF19, PHF5A, PHGDH, PHIP, PIN1, PKM, PKMYT1, PLAAT2, PLAAT3, PLAAT4, PLEKHJ1, PLK1, PLP2, PMVK, PNISR, PNKD, PNN, POLD2, POLE3, POLE4, POLR1D, POLR2E, POLR2F, POLR2G, POLR2H, POLR2I, POLR2J, POLR2K, POLR2L, POLR3K, POMP, POP4, POP5, POP7, POU2AF1, PPA1, PPDPF, PPIA, PPIB, PPIG, PPIH, PPM1G, PPM1M, PPP1CA, PPP1CC, PPP1R14B, PPP1R15A, PPP1R2, PPP1R7, PPP2CA, PPP2R1A, PPP3CC, PPP4C, PPP5C, PPP6C, PRC1, PRDX1, PRDX2, PRDX3, PRDX4, PRDX5, PRDX6, PREB, PRELID1, PRKCB, PRKDC, PRMT1, PRPF19, PRPF38A, PRPF40A, PRPF6, PRPS2, PRR13, PRRC2C, PSIP1, PSMA1, PSMA2, PSMA3, PSMA4, PSMA5, PSMA6, PSMA7, PSMB1, PSMB10, PSMB2, PSMB3, PSMB4, PSMB6, PSMB7, PSMB8, PSMB9, PSMC1, PSMC2, PSMC3, PSMC4, PSMC5, PSMC6, PSMD1, PSMD11, PSMD13, PSMD14, PSMD2, PSMD4, PSMD6, PSMD7, PSMD8, PSMD9, PSME1, PSME2, PSMF1, PSMG2, PTBP1, PTDSS1, PTGES3, PTMA, PTP4A2, PTP4A3, PTPN6, PTPRC, PTPRCAP, PTRHD1, PTTG1, PUF60, PWP1, PXMP2, PYCARD, PYURF, RAB11A, RAB1B, RAB29, RAB30, RAB31, RAB5C, RAB5IF, RAB7A, RAB8A, RABAC1, RABL6, RAC1, RAC2, RACGAP1, RACK1, RAD21, RAD23A, RAD51AP1, RAD51C, RALBP1, RALY, RAN, RANBP1, RAP1A, RAP1B, RASGRP2, RASGRP3, RBBP4, RBBP6, RBBP7, RBCK1, RBIS, RBM17, RBM25, RBM3, RBM39, RBM4, RBM42, RBM8A, RBMX, RBX1, RCC1, RCN2, RCSD1, REEP4, RER1, RFC1, RFC2, RFC4, RFTN1, RGCC, RGS1, RGS2, RHOA, RHOB, RHOG, RHOQ, RIOK3, RIPOR2, RNASE6, RNASEH1, RNASEH2A, RNASEH2B, RNASEH2C, RNASEK, RNASET2, RNF126, RNF5, RNH1, RNPS1, ROCK1, ROMO1, RPA1, RPA2, RPA3, RPL10, RPL10A, RPL11, RPL12, RPL13, RPL13A, RPL14, RPL15, RPL17, RPL18, RPL18A, RPL19, RPL21, RPL22, RPL22L1, RPL23, RPL23A, RPL24, RPL26, RPL26L1, RPL27, RPL27A, RPL28, RPL29, RPL3, RPL30, RPL31, RPL32, RPL34, RPL35, RPL35A, RPL36, RPL36A, RPL36AL, RPL37, RPL37A, RPL38, RPL39, RPL39L, RPL4, RPL41, RPL5, RPL6, RPL7, RPL7A, RPL7L1, RPL8, RPL9, RPLP0, RPLP1, RPLP2, RPP30, RPS10, RPS11, RPS12, RPS13, RPS14, RPS15, RPS15A, RPS16, RPS17, RPS18, RPS19, RPS19BP1, RPS2, RPS20, RPS21, RPS23, RPS24, RPS25, RPS26, RPS27, RPS27A, RPS27L, RPS28, RPS29, RPS3, RPS3A, RPS4X, RPS4Y1, RPS5, RPS6, RPS6KB2, RPS7, RPS8, RPS9, RPSA, RRBP1, RRM1, RRM2, RRP7A, RSL1D1, RSL24D1, RSRP1, RTF2, RTRAF, RUVBL1, RUVBL2, RWDD1, S100A10, S100A4, S100A6, S1PR4, SAE1, SAMD9L, SAP18, SAR1A, SARNP, SASH3, SAT1, SCAMP2, SCAND1, SCP2, SDC1, SDF2L1, SDF4, SDHB, SDHC, SDHD, SEC11A, SEC11C, SEC13, SEC61B, SEC61G, SEL1L, SELENOF, SELENOH, SELENOM, SELENOT, SELENOW, SELL, SEM1, SEMA4A, SERBP1, SERF2, SERP1, SET, SF1, SF3A1, SF3A2, SF3A3, SF3B2, SF3B4, SF3B5, SF3B6, SFPQ, SGO2, SH2B2, SH3BGRL3, SH3BP5, SHCBP1, SHKBP1, SHMT1, SHMT2, SIVA1, SKA2, SKP1, SLBP, SLC25A1, SLC25A11, SLC25A3, SLC25A39, SLC25A4, SLC25A5, SLC25A6, SLC35B1, SLC43A3, SLC7A5, SLIRP, SLTM, SLX9, SMARCA4, SMARCB1, SMARCC1, SMC1A, SMC2, SMC3, SMC4, SMCHD1, SMDT1, SMIM26, SMS, SND1, SNF8, SNRNP25, SNRNP40, SNRNP70, SNRPA, SNRPA1, SNRPB, SNRPB2, SNRPC, SNRPD1, SNRPD2, SNRPD3, SNRPE, SNRPF, SNRPG, SNU13, SNX17, SNX3, SNX5, SNX6, SOD1, SON, SP100, SP140, SPAG4, SPAG5, SPAG7, SPC25, SPCS1, SPN, SPTBN1, SQSTM1, SRA1, SRGN, SRI, SRM, SRP14, SRP19, SRP72, SRP9, SRPK1, SRRM1, SRRM2, SRRT, SRSF1, SRSF10, SRSF11, SRSF2, SRSF3, SRSF4, SRSF5, SRSF7, SRSF9, SS18L2, SSB, SSBP1, SSNA1, SSR1, SSR2, SSR3, SSR4, SSRP1, SSU72, ST13, STIP1, STK38, STK4, STMN1, STMP1, STOML2, STRAP, SUB1, SUCLG1, SUGT1, SUMO1, SUMO2, SUMO3, SUPT16H, SUPT4H1, SURF4, SUZ12, SYAP1, SYF2, SYK, SYNCRIP, SYNGR2, TACC1, TACC3, TAF10, TAF15, TAGAP, TAGLN2, TALDO1, TAOK3, TAP1, TAPBP, TBCA, TBCB, TCEA1, TCF4, TCOF1, TCP1, TDG, TECR, TEDC1, TES, TESC, TEX30, TFAM, TFDP1, THOC3, THOC7, THRAP3, TIAL1, TIFA, TIMCC, TIMM10, TIMM13, TIMM17A, TIMM17B, TIMM23, TIMM50, TIMM8B, TK1, TKT, TLE5, TLN1, TMA7, TMBIM6, TMC6, TMCO1, TMED2, TMED3, TMED9, TMEM106C, TMEM126A, TMEM147, TMEM14B, TMEM154, TMEM156, TMEM160, TMEM167A, TMEM183A, TMEM230, TMEM243, TMEM256, TMEM258, TMEM50A, TMPO, TMSB10, TMSB4X, TMT1A, TMUB1, TMX1, TNFAIP8, TNFRSF13B, TNFRSF14, TNFRSF17, TOMM20, TOMM22, TOMM40, TOMM5, TOMM7, TOP1, TOP2A, TOPBP1, TPGS2, TPI1, TPM3, TPR, TPRKB, TPT1, TPX2, TRA2B, TRADD, TRAF3IP3, TRAP1, TRAPPC1, TRAPPC2L, TRAPPC3, TRAPPC5, TRIB1, TRIM28, TRIP13, TRIR, TRMT112, TROAP, TSC22D3, TSEN15, TSPO, TSTD1, TUBA1B, TUBA1C, TUBA4A, TUBB, TUBB4B, TUBG1, TUFM, TWF2, TXN, TXN2, TXNDC11, TXNDC12, TXNDC17, TXNDC5, TXNIP, TXNL1, TXNL4A, TYMS, U2AF1, U2AF2, U2SURP, UBA1, UBA2, UBA52, UBB, UBC, UBE2A, UBE2C, UBE2D2, UBE2D3, UBE2G1, UBE2I, UBE2J1, UBE2K, UBE2L3, UBE2L6, UBE2N, UBE2S, UBE2T, UBE2V1, UBE2V2, UBL5, UBR5, UBXN1, UBXN4, UCHL5, UCP2, UFC1, UFD1, UHRF1, UPF3A, UQCC2, UQCR10, UQCR11, UQCRB, UQCRC1, UQCRC2, UQCRFS1, UQCRH, UQCRQ, USP1, UVRAG, UXT, VAMP5, VAMP8, VAPA, VASP, VBP1, VCP, VDAC1, VDAC2, VDAC3, VIM, VMA21, VOPP1, VPS25, VPS28, VPS29, VPS51, VRK1, WARS1, WAS, WASF2, WDR1, WDR18, WDR83OS, XRCC5, XRCC6, XRN2, YARS1, YBX1, YEATS4, YIF1B, YPEL3, YPEL5, YWHAB, YWHAE, YWHAH, YWHAQ, YWHAZ, YY1, ZBP1, ZBTB38, ZC3H15, ZCRB1, ZDHHC12, ZDHHC24, ZFAND6, ZFP36, ZFP36L2, ZNF207, ZNF511, ZNF581, ZNF593, ZNF706, ZNG1A, ZNG1B, ZNG1E, ZNHIT1, ZP3, ZWINT
Column: gutjnl-2021-325915supp004.xlsx-PlasmaB-gene

Paper: PMC9763233 (part 2 of 3)
